Paper: PMC4183994
Source: Rummagene, which extracts columns of genes from supplementary tables. Genes are given as human symbols even where the study used another organism, and not in the table's order.

Column: thnov04p1153s4.xlsx-Supplementary_Table_4-Unnamed_6
Caption: file 3: Supplementary Table 3. The changed proteins and associated pathways were summarized in **Additional file 4**  Supplementary Table 4 - GO analysis of biological processes for changed proteins in ES  Click here for additional data file
Genes (78): A1BG CFHR2 HPX PSAP ADA2 THBS1 EMILIN1 CSF1R CD47 SERPING1 ZHX2 PRG2 LAMB1 CFH FGB ASGR2 MINPP1 LRG1 F12 LAMP2 ITIH3 LPA GPNMB SERPINA6 ITIH1 GP5 SERPINF1 APOH ICOSLG GOLM1 APOC4 VWF HLA-B TF IL18BP IL6ST AFM SERPINA5 SIGLEC14 ATRN AMBP GGTLC1 IGFBP3 C4A CNDP1 CFB FBLN1 INHBE F11 A2M GNPTG ANGPTL3 HGFAC ECM1 FCGBP AZGP1 MMRN1 C1S C4BPB VNN1 RELN CFI OLFM1 CD163 HRG JCHAIN HLA-A FGFR1 NCAM1 C4B GPLD1 C9 TFRC C7 SERPINA1 ORM2 HYOU1 SAA4
